Paper: PMC11337642
Source: Rummagene, which extracts columns of genes from supplementary tables. Genes are given as human symbols even where the study used another organism, and not in the table's order.

Column: 12920_2024_1991_MOESM4_ESM.docx-0-Unnamed_1
Genes (21): CCL2 CCL20 CCL7 CCR1 CCR2 CCR5 CD86 CSF1R CXCL16 CXCL8 HAVCR2 HLA-DMA HLA-DMB HLA-DOA HLA-DPA1 HLA-DPB1 HLA-DRA IL10 IL10RB SPACA9 TNFSF13
